Paper: PMC10861832
Gene lists read by software from the paper's tables and supplementary files (Rummagene). Names were converted to human gene symbols, whatever the organism studied; row order is not kept.

Column: jcav15p1342s1.pdf-0-ACKR3
Genes (25): ADM, ADORA2B, AK4, AKAP12, ALDOA, ALDOB, ALDOC, AMPD3, ANGPTL4, ANKZF1, ANXA2, ATF3, ATP7A, B3GALT6, B4GALNT2, BCAN, BCL2, BGN, BHLHE40, BNIP3L, BRS3, BTG1, CA12, CASP6, CAV1

Column: jcav15p1342s1.pdf-0-CSRP2
Genes (25): CXCR4, DCN, DDIT3, DDIT4, DPYSL4, DTNA, DUSP1, EDN2, EFNA1, EFNA3, EGFR, ENO1, ENO2, ENO3, ERO1A, ERRFI1, ETS1, EXT1, F3, FAM162A, FBP1, FOS, FOSL2, FOXO3, GAA

Column: jcav15p1342s1.pdf-0-HDLBP
Genes (25): HACL2, HEXA, HK1, HK2, HMOX1, HOXB9, HS3ST1, HSPA5, IDS, IER3, IGFBP1, IGFBP3, IL6, INHA, IRS2, ISG20, JMJD6, JUN, KDELR3, KDM3A, KIF5A, KLF6, KLF7, KLHL24, LALBA

Column: jcav15p1342s1.pdf-0-NDRG1
Genes (25): NDST1, NDST2, NEDD4L, NFIL3, NOCT, NR3C1, P4HA1, P4HA2, PAM, PCK1, PDGFB, PDK1, PDK3, PFKFB3, PFKL, PFKP, PGAM2, PGF, PGK1, PGM1, PGM2, PHKG1, PIM1, PKLR, PKP1

Column: jcav15p1342s1.pdf-0-S100A4
Genes (25): SAP30, SCARB1, SDC2, SDC3, SDC4, SELENBP1, SERPINE1, SIAH2, SLC25A1, SLC2A1, SLC2A3, SLC2A5, SLC37A4, SLC6A6, SRPX, STBD1, STC1, STC2, SULT2B1, TES, TGFB3, TGFBI, TGM2, TIPARP, TKTL1

Column: jcav15p1342s1.pdf-1-CAVIN1
Genes (13): CAVIN3, CCN1, CCN2, CCN5, CCNG2, CDKN1A, CDKN1B, CDKN1C, CHST2, CHST3, CITED2, COL5A1, CP

Column: jcav15p1342s1.pdf-1-GALK1
Genes (13): GAPDH, GAPDHS, GBE1, GCK, GCNT2, GLRX, GPC1, GPC3, GPC4, GPI, GRHPR, GYS1, HAS1

Column: jcav15p1342s1.pdf-1-LARGE1
Genes (13): LDHA, LDHC, LOX, LXN, MAFF, MAP3K1, MIF, MT1E, MT2A, MXI1, MYH9, NAGK, NCAN

Column: jcav15p1342s1.pdf-1-PLAC8
Genes (13): PLAUR, PLIN2, PNRC1, PPARGC1A, PPFIA4, PPP1R15A, PPP1R3C, PRDX5, PRKCA, PYGM, RBPJ, RORA, RRAGD

Column: jcav15p1342s1.pdf-1-TMEM45A
Genes (13): TNFAIP3, TPBG, TPD52, TPI1, TPST2, UGP2, VEGFA, VHL, VLDLR, WSB1, XPNPEP1, ZFP36, ZNF292

Column: jcav15p1342s1.pdf-2-ATG12
Genes (5): ATG5, CSNK2A1, CSNK2A2, CSNK2B, FUNDC1

Column: jcav15p1342s1.pdf-2-MAP1LC3A
Genes (5): MAP1LC3B, MFN1, MFN2, MTERF3, PGAM5

Column: jcav15p1342s1.pdf-2-PINK1
Genes (5): PRKN, RPS27A, SQSTM1, SRC, TOMM20

Column: jcav15p1342s1.pdf-2-TOMM22
Genes (5): TOMM40, TOMM5, TOMM6, TOMM7, TOMM70
